Source: Rummagene, which extracts columns of genes from supplementary tables. Genes are given as human symbols even where the study used another organism, and not in the table's order.

Genes (7): MMP2, FN1, ELN, CCN2, DCN, DDR2, VEGFA
Column: 41598_2019_Article_48595.nxml--Gene
Caption: vascular endothelial growth factor (VEGF), transforming growth factor β1 (TGF-β1), transforming growth factorβ-receptors (TGFβR1, TGFβR**2**)  Primer sequences for the amplification of cDNA by real-time PCRFGFCTGFVEGFTGF-β1TGFβR1TGFβR2TGFβR3DDR2MMP2α-actinfibronectindecorinelastin

Paper: PMC6700136
